Paper: PMC11793774 (part 19 of 25)
Gene lists read by software from the paper's tables and supplementary files (Rummagene). Names were converted to human gene symbols, whatever the organism studied; row order is not kept.

Column: ppat.1012456.s012.xlsx-pDC-Unnamed_0
Genes (1087): INTS6, HPGD, ZNF706, FAM241A, EIF4A3, PCDH1, TM9SF1, H1-2, PDE4B, MGME1, ZNF296, ROBO2, ARHGEF2, SPN, PLA2G2D, CLDN5, SGTA, NPC1, UAP1, NDUFS2, JAML, NSD3, UTY, PPM1D, BRAF, SNX25, ETF1, KCNK1, PARP6, MILR1, OTUD1, MYO9B, IRAG2, MRPL57, PARVB, NMT1, RNF138, PSME1, ADAM19, CHST12, ARHGAP32, HRH2, DUSP5, L3MBTL3, VCL, ST8SIA4, HES1, PTRHD1, AREG, KLF3, PRKRA, RPS2, ADPGK, MRPL17, HSD17B11, ADRB1, MGAT4A, FLI1, H1-4, CDC42SE1, SRSF10, CDHR5, SRSF7, TP53I13, PIK3AP1, CD38, FGL2, IRF9, APBB1IP, CHORDC1, CASP1, MICB, ZNF655, NR4A3, ANKRD17, PTCRA, TGFBR2, JUND, CDKN1A, UTRN, EPAS1, FAM167A, SLC35E2B, ZNF22, CDC34, RMND5A, TANGO2, PAF1, HACL1, MANF, PML, DTX2, PRMT9, ESYT2, RHOB, NSUN2, PSMG4, HNRNPU, HNRNPA0, RMDN1, YTHDC2, MRPS26, PTBP3, SERTAD1, WNT10A, MT-CYB, SORT1, PIK3CB, ZBTB18, OFD1, EVL, B2M, SH3PXD2B, ENO1, LRIG1, GNB5, SEMA7A, GLMP, SAMD4B, GGCT, SOCS3, FIS1, SLC7A1, VDAC3, HSPD1, CD79A, FLOT1, CTSZ, IRF2BP2, BCL7A, HNRNPUL1, RPS4Y2, LPGAT1, EIF1AY, FAM174B, ACKR3, ATF3, KIFC1, NUFIP1, TNFAIP2, GTF2H5, AKAP13, RNASE1, DYNLT1, SLC2A3, SCLT1, LMNA, ALG13, RUVBL2, GNL3, SLC39A1, SH2B3, ARFGAP3, PLXNB2, PMEPA1, CD320, KIF5B, CCL24, MOB4, ZFP36, EDEM1, CYBC1, MX1, ZFAND5, ANXA11, CA5A, RPS6KA1, GPX1, MAP3K14, LPIN2, RIPOR2, GAS7, DGCR8, PSMB8, SLC35E1, NPPC, CST7, NR4A2, MT-ND4L, SEC63, TLR7, MRPS18A, ANXA7, UBE2E2, FYB1, NPC2, FBXW7, PRDX6, RPN2, GAB1, DOCK8, GPR171, PKIB, OS9, HERPUD1, PXDC1, FOSB, PVRIG, S100A4, PNRC2, RPS12, IPMK, KCNQ1, CNTNAP2, JPT1, DERL3, PAG1, N4BP2L1, LAIR1, MT-CO1, CORO1A, MED29, SMAD3, MPEG1, USP46, CALR, ADCY3, FMNL1, RPAP2, TRIB1, PRKD1, SCAF11, IGF1, NEDD4L, LAGE3, CSK, NCOA3, PROS1, PPIB, MTHFD2, SFSWAP, TM2D3, H2AC6, NAXE, SREBF1, MESD, OXSR1, ARL11, ZNF528, GPHRA, TRABD, PPP1R10, MYOM2, TWF2, SIK3, SEPTIN9, PRKCE, GPR183, MTMR9, SASH3, RNF5, MT-CO3, FAM107B, BAIAP2, EMILIN2, OXR1, LNPEP, MAN1A1, FNTB, RAI1, ATP5MJ, IGSF6, H2BC18, SARAF, MAGEH1, YIF1B, ITGB7, ZC3HAV1, PHF1, HPS5, GPR65, EXOC6, FUCA1, PIM3, TUBA1A, RUFY3, TNFSF12, BMF, CCT3, KLF10, CD247, RBM38, EIF2AK3, PSMA6, GMIP, SRSF5, CD63, MGMT, ZFP36L1, PRDX5, HOMER1, ACTN4, CXCL16, DNAJB2, RPN1, NGFR, NFATC1, SDF2L1, TIMP3, PTPN22, CAVIN3, DFFA, RUBCNL, SH3KBP1, BCL3, TNF, STMN3, UNC93B1, DUSP1, KLF12, ACTG1, PLXNC1, CR2, PNPLA8, SBDS, RCOR1, CHPF, DDX3X, IMPA2, PACRGL, TRAF1, CYCS, COMMD6, RECQL5, MAFF, CORO1B, CR1, ERGIC3, MIIP, MRPS21, H2AZ1, CAMK1D, SFPQ, DDX27, HEATR6, MRPS6, ST6GAL1, PRCP, SUZ12, NDUFAF3, CTSD, TXNIP, UGCG, PIP4K2A, CKS2, MRPL41, HPS1, DEF6, RNASEH2B, SYTL3, HSPA9, TAGLN2, CD81, CD37, UBB, S100A8, PGK1, ZFC3H1, RPL9, TRIM5, RPS21, PDRG1, EIF3G, GPRC5C, TNFRSF1B, IL2RG, METTL16, NDUFB11, IFNAR1, CTSS, IRF4, PFKP, EGFL7, SERPINI1, FKBP4, NUDT22, PSMA3, NOP10, SSTR2, IFI27, PRPF31, CWF19L2, RAP2B, METRNL, SIGLEC5, ELOVL7, MIDN, GALNT2, DNAJB1, WDR74, ATP13A2, CHRNE, RAPGEF2, CELA2B, SFTPC, UBE2Q2, TBC1D8, SYNJ2, CIITA, DENND4A, GNA15, CYB5A, RPS4Y1, OPN3, MRPS18B, YWHAB, FUOM, USP14, IVNS1ABP, UHMK1, HSP90AA1, EIF4G2, LILRA3, TRAF7, SLC51A, AVPI1, GSTM4, CDKN1C, UST, DUSP2, STT3A, SHISA5, ATP9B, LAT2, ACTB, ATP6V0D1, IKZF1, NXN, CSTB, MLLT1, EMC6, HYI, NDEL1, PIP4P1, RAB1B, TIPE2, USP22, DNPH1, MID1IP1, CYFIP2, JMY, VDAC1, SWAP70, GRN, RNF130, RBBP4, CXCR4, FOS, KCTD5, SSR2, SLC35D1, FAM13B, CEP85, UBE2W, COX5A, TMC7, MAML2, DDOST, SNX29, IFNGR2, RAB30, ACTR3, HELB, TMC6, DNAJB6, ARHGEF7, SSR3, RBM39, TRAPPC2L, ING1, IFIT2, GALNT3, AHI1, FKBP15, RNF213, CDK14, RHOG, RAMP2, TEX2, PLEKHD1, LSM5, H2AZ2, ATF5, ZNF627, PIM2, DEDD2, PECR, LSM2, PSME2, TMEM132A, ID2, ARIH1, CAAP1, CSRNP1, NSUN6, FCHSD2, CREB3L2, PCSK6, CBLB, TMED4, DIDO1, LIN54, FMNL2, TMC4, COX6C, H3C4, MAP1LC3B, FCER1G, RRP7A, FCN3, ITGA4, GABARAP, SKIC8, GZF1, HSPA5, USP36, UXS1, DNAJB4, NCOA4, CCR2, PNISR, MRPL3, MAPRE2, THBD, TMED3, CDK17, HSPH1, SLC7A5, SAT1, RACK1, TAPBP, MRFAP1, KYNU, RGS7, PDIA4, OXSM, TTC39C, DPH2, IFNGR1, AGO2, ZFP36L2, RNASE6, FBXO6, CREM, ZBED1, RPS6KA4, SIAH3, BASP1, YPEL5, NADK, PTPRCAP, RNF139, SDHD, SIAH2, MAP3K8, ANKRD13C, DNAJA1, HEXB, YIF1A, SYNGAP1, RFTN1, PER1, PITPNA, ARPP21, CD3E, BLNK, P4HA1, SMARCA5, USP38, HNRNPF, STK17A, DNAJC25, ATF6B, OSTC, GEM, TMEM8B, ZBED5, CYRIA, EHBP1L1, SLC20A1, ZNF331, ATP13A1, RGS1, CCND3, ARPC3, PPP1R15A, QKI, PSMB5, HSBP1, SOX4, PLEKHG2, REL, RIBC2, SEC11A, MSL2, CCNI, ZNF789, CCDC85B, TMEM256, CNP, USP37, ARHGEF3, ZDHHC17, ATP6AP1, SPCS3, JUN, VMO1, RPS4X, ETV3, SLC25A17, NXT1, TSC22D1, PLEKHJ1, TOMM7, RAB5C, MAP2K6, XBP1, GPSM3, TBC1D10B, AMZ2, VWA3B, NIBAN1, MAP2K3, RELL1, TRA2B, SUSD1, OXA1L, CMIP, HSP90B1, KCNE3, INSM1, DDX60L, BAIAP2L1, EXT1, TNRC6A, PI4K2B, NUB1, CACUL1, RMDN3, IER5, XYLT1, PLIN3, GSPT1, CRYL1, TSPYL2, FGR, NR4A1, ITM2C, NCF1, EMD, RNASE4, AP2A2, CCNT1, MRPL34, ATP5F1C, PPP1R18, TKT, PSMA2, BLOC1S5, TM9SF2, PTP4A1, RABAC1, MAP3K5, OSM, SCT, SCAPER, CUL4A, SMOX, IDH3A, RHOT2, PDE4D, MLEC, HYCC1, RBM26, EGR1, TBC1D22A, MALT1, DHRS9, TNFSF10, FRMD4B, VAMP5, NHLRC2, AUTS2, TGFBR1, P2RY8, COMT, GADD45A, DIPK1A, ESD, IGFLR1, HEXIM1, LARGE1, WFDC2, COTL1, LAMP1, MARCKSL1, SPEN, CSF2RB, PGAM1, BCL2A1, AAK1, MT2A, SNRPG, P2RY10, PCSK1N, MSRB3, CYP2U1, PLK3, WDR83OS, UBE2S, SPATS2L, SPAG9, MBTD1, CUL9, MED13L, SAMHD1, RARA, CIAO2A, NDUFS8, EPB41L1, PTPN1, KLF2, PLAC8, SERPINB9, DAD1, ABCG1, MRTFA, DDIT4, SLC44A2, CSF1R, SP110, PZP, WDR1, SAMTOR, RGCC, NUAK2, COXFA4L3, PFKFB3, MX2, MTREX, FYN, MGP, TMED9, UBE2A, CD83, TUBA4A, RETREG3, ARHGAP15, RPSA, COMMD10, VAMP8, TTC19, ANKRD10, GPALPP1, ZFTRAF1, CUTA, NFU1, MYO1D, RALY, ELOA, MS4A6A, BIN2, CHST11, ARHGAP26, RABL6, CDK5R1, HIVEP1, MMD, CPEB2, ERP29, APOL2, DOCK10, DNAJC2, STAT1, LCP1, RIC1, TRIM25, SKIL, ITGB2, SDHB, CASP12, HAGH, NECAP1, IRF1, SLC66A1, LSM10, CCDC59, PDIA3, ARF4, THOC2, ATP2A3, SELL, SNTA1, PCYOX1, S100A2, UQCRC2, NFKBID, LONP2, PTPRE, TFCP2, RBL1, SQSTM1, DNAJA4, BTG2, COQ10B, YWHAE, MED8, DCTN3, DHX58, TNNI2, PMPCB, CAPN7, ALG5, LFNG, DOK2, DNLZ, AFF3, BOLA2B, GMPPB, DDX5, MAD1L1, PRDX3, ATP6V0E1, CCT8, DDX3Y, THEMIS2, XIAP, SRGN, CALCRL, PRKAR1A, ATP1B3, NFKB1, ZYX, PLEK, ADAM22, CABYR, SUPT16H, NFKBIA, TNFSF8, NGLY1, TUBB2B, PDCD1, TGFBR3, GCN1, GPBP1, CEP78, CYP27A1, GADD45B, CBX4, HPS6, DNTTIP2, MAP3K2, ENTREP2, RASGEF1B, MT-ND6, CCT4, IDH3G, SERP1, POLR1G, DPP10, SNAI1, SIRAL2, LONRF2, MT1X, PREB, ZHX2, NT5C2, NFX1, RETN, FUT7, ARHGAP6, ISCA1, CEBPD, BCAP31, UNC119, MT-ND5, ST13, TMEM242, H2AX, RAB11FIP1, RBPMS, CNOT8, BCL6, RASA3, MAP3K11, ADA2, ELL2, EEF2K, CCNH, INTS5, TGFB1, DNA2, BTBD9, APEX1, PANX1, LUC7L3, H1-5, IL6ST, CAPG, PDE4A, NMRAL1, KLF6, ARF6, ANG, COXFA4, PTMS, REPIN1, CELF2, SLC35C1, MYLIP, LDLRAD4, STK38L, IMMP2L, PDCL, CAP1, TRAF4, DDX60, NAPSA, ATP5F1B, KDM6B, RAB5A, COPB2, FRMD8, ZNF292, CCNL1, ETS1, SUSD6, SPTLC2, IRF7, MTO1, ANXA4, TXNRD1, H1-3, CYB561A3, NANS, COX7A2, USP9Y, PRPS2, LILRB4, ERGIC2, RPS18, CD74, MMP25, AHNAK, RNF126, RAP1A, PDIA6, EZR, TNRC6B, NIBAN3, SLC15A4, NCLN, SLC35F3, ADRB3, SETDB2, PHF23, EOLA2, HERC5, ZBTB21, GNA13, TLR9, KMO, POR, SVBP, IKZF2, BST2, NDUFB2, LONRF3, PTPRK, MCL1, EGLN3, CTSC, ALCAM, BBLN, VIM, AOPEP, SLC24A4, ATP5F1E, ARRDC3, FNDC3B, ATP5PF, ZC3H10, ADGRE5, STAT3, DSC3, S100A6, MGAT1, FOSL2, MRPL4, KLRF2, OAS2, MAP3K1, SLC29A1, MNMIP1, ADORA2B, TPM4, ETV6, SLC38A2, SMDT1, SPG21, BAZ1A, NT5C, EP400, RRBP1, RAB27B, CCR7, TOB1, IFI16, CCDC91, MYDGF, AKAP9, USF1, PPM1M, RGS14, PRXL2A, SPCS1, AP1S3, BHLHE40, CHP1, UBALD2, SULF2, PIGS, PLCD4, B3GNT7, MBD3, SLC25A6, FHL1, NUCB2, RBM17, DNAJC7, ZNF385C, SRP14, ADIRF, TAMALIN, GUCY1A1, ZEB1, PSMB9, ARL5B, CHTOP, KAT2B, CD28, IER3, TRIM28, CCL4L1, SIT1, ETNK1, S100A10, SRPK3, SMCHD1, MZB1, STMN1, LAMTOR2, NR3C1, GPBAR1, BCL2L11, ZMIZ1, BTG1, EIF4EBP1, LTBP4, NLRP1, TOMM20, CPED1, PIK3CG, RGS2, HS3ST1, RPS24, RTRAF, TENT5C, SRRM2, DHPS, HPS3, HNRNPDL, MT-ATP8, FAM53C, FKBP2, CIB2, ADTRP, NRP2, KCNA5, BCL11A, SSBP2, HSPB1, JUNB, PRPSAP2, RGS16, SSR4, TEX14

Column: ppat.1012456.s012.xlsx-Pericyte-Unnamed_0
Genes (455): MT-ND2, SERINC2, ARID5A, HES4, FRMD8, ACTR3, MEST, SULT1C4, FILIP1L, AGPAT5, THBS1, MYADM, LEF1, ADH1B, NT5C2, HOXB5, MT-CYB, PPP1R14A, EGR1, DSTN, PALM, GSN, SAT2, FAM3C, UACA, ACTG1, RNPEPL1, BTG1, KIF13A, EDIL3, CSRP1, PRDX6, IFIT2, H4C8, ZYX, GBP3, CRTC3, TCIM, ID2, ATXN1, KALRN, SFTPC, MYOF, SCARA3, SYNM, RPS20, RHOJ, ABCG2, SHROOM2, KCNH7, COL5A2, APOL2, CD8A, SERPINE1, FRAS1, DUSP1, MT2A, BAMBI, SLC22A17, SLCO3A1, MEF2C, BGN, ASPH, ATP6V0D1, EPS8, CDH6, CLEC14A, FMOD, BAG3, LBR, RGL2, RPL37A, CNFN, LIMS2, ADGRG6, GRK3, ACKR3, ENC1, TNFSF12, SLC6A9, UST, ASAP1, COL6A6, PM20D2, MCTP2, MAFF, KLHL23, PLA2G2A, TXNIP, CCDC102B, IMPA2, ADGRD1, PDIA3, LCORL, HBB, JUND, KCNK3, LUM, GLCCI1, POU6F2, EGFL6, APOLD1, NOTCH3, NREP, CAT, CCN1, HUNK, LTBP4, SLC3A2, ATG13, NCK2, PALM2AKAP2, RPSA, IDH1, SERTAD1, SLIT2, RAPGEF5, MT-ND4, FAM13C, SMARCA5, EFCC1, CLU, EPHX3, TOX2, CALR, FAT3, CSRNP1, ZFP36, HMBOX1, HIPK1, AFAP1, DGKG, PDE7B, DCN, C1QTNF7, JUN, BTG2, RGS6, ISLR, DPYSL2, HSPA8, PELI2, ADAMTS8, DNAJB5, GPR162, DIPK1B, NT5DC2, EFEMP1, MGARP, FTH1, ZBTB16, RPS4Y2, KITLG, FOXS1, RASGEF1B, EDN3, MAPRE1, DDX3X, ARHGAP24, CCN2, SEMA6D, SOD3, ZNF503, STOM, GRM3, SORBS2, ERC2, ADGRA2, HSPH1, ADAMTS1, DGKH, AP2B1, GAS6, SRSF5, FRY, ACTN4, TBX5, IGFBP4, ATP5F1D, PDK4, RRP7A, PLXDC1, COL1A2, C1QTNF1, MICB, TRRAP, TBX4, DUSP8, RGN, ADIRF, HSPG2, GADD45G, NCOA3, GPX3, USE1, ARF5, MID1IP1, ANO3, MT-ATP6, TNFRSF14, PPP1R15A, STT3B, FIS1, PLXNB2, MATN3, NPR3, BASP1, SAMTOR, PABPC1, MYH10, NR1H3, MYO1B, JUNB, RBPMS, SELENBP1, KCTD17, APBB2, MPG, HRH2, PSMB8, G0S2, BCHE, UNC5C, PPT1, ISCA1, KTN1, AGER, FKBP5, ANGPT2, MT-ATP8, TDO2, CA4, TRIB1, MAP4, SPRY1, LRRFIP2, RGS5, PMP22, DDIT4, DNAJB4, KCTD12, MAP3K20, PDGFRL, KLF6, MT1E, BMP4, CA2, PICALM, CDH19, CALD1, MT1X, COL23A1, FOS, RASSF1, TRPC4, LGALS3BP, PTP4A3, TNS1, IFIT1, GRN, DAPK3, MFAP4, MT-ND5, LRRC66, HIPK2, TNC, SERTAD3, SIGLEC6, FST, MFGE8, CEBPD, RASD2, TPM4, FLT3LG, C1R, BHLHE40, ACOT9, BICC1, RPS4X, SCX, GPM6B, MT-CO2, IER3, ARHGAP15, DNAJB1, SIPA1L2, CLIC4, PGRMC1, SLC2A13, MT-CO3, CPE, ECRG4, OAZ2, CTSZ, IFI27, FAP, NIBAN1, GYG1, STMN1, STX12, ATP1B2, MT-ND4L, LPP, ETS1, PDE5A, CCDC9, RRAD, PPP1R12B, CCL23, FAM162B, PLS3, PKD2, FOXF1, PNP, GALNTL6, CREB5, GSTM4, CDC42, C1QTNF5, FERMT2, MRFAP1, SAMD4A, DACH2, SCAMP5, RAN, MATN2, SWAP70, CHN1, FOXF2, DLC1, ERBB4, RAPGEF2, RBP1, AP3M2, APOE, NR4A1, ARHGAP10, ADD3, PAPSS2, COL8A1, AFDN, MT-ND6, ISCU, APOL4, FILIP1, PLXDC2, SLC4A4, RGCC, CRIM1, RNASET2, TAGLN, SLC40A1, RPS2, GCGR, EDNRA, GLUL, CHST1, ZNF331, AMOTL2, RPS13, RASAL2, COL6A3, PDLIM3, QSOX1, VASN, NR4A3, BTN3A3, UBB, ST7, RERGL, AMOTL1, TNFRSF12A, CXCL1, IFIT3, AOPEP, MZT2B, COXFA4L2, CDKN1A, NBEAL1, ALDH1A1, COL6A1, CACNA1C, PLD3, SNTB1, NES, PELO, AGTR1, SOCS2, FN1, JADE3, PTGDS, CBFA2T3, PNRC2, CITED2, SLC9A9, RHOQ, FOXO3, PRR16, CD47, WDR86, NCALD, ATF3, MT-CO1, SOCS3, ITM2C, POSTN, MGP, CNN2, ANXA6, ACTB, INPP4B, FBXO34, COL3A1, SDC2, ARID5B, CLEC11A, NFIL3, SERPINF1, LMOD1, TRIB2, CTSF, SLC25A25, ADORA2B, CYGB, GEM, EPDR1, RSRP1, C11orf96, CNNM2, RPS4Y1, TMEM201, NR4A2, IGFBP2, SCN4B, SFRP2, SPRY4, KCNJ8, IFRD1, EGFLAM, NEDD9, SLC6A12, IRS1, MAST4, RIGI, OS9, CFD, GTF2I, HES1, ZNF268, HSPB1, MYLIP, CADPS2, TRAK1, RNASE4, DEPP1

Column: ppat.1012456.s012.xlsx-Smooth_Muscle-Unnamed_0
Genes (356): UQCRQ, STOM, SCARA3, ANXA6, CHCHD10, MT-ND3, USP10, ATP5F1B, MT-ND4, KLF6, ATP5MJ, ITIH4, TBX4, ARHGDIB, PRR13, MT-ND2, CNNM2, ZC3H10, IGFBP6, MAFF, SULT1C4, CAV1, SLIRP, DEPP1, SLMAP, OAZ2, NPM1, CFD, SORBS1, GRN, AKAP12, ISCU, COX4I2, COXFA4L2, MT-ATP6, PARK7, CD47, ABR, THBS1, SLC40A1, FGF7, PLXDC1, SELENBP1, FTH1, SRI, RNASET2, SWAP70, FRZB, ARID5B, TAGLN, MGP, LSM7, PTGDS, DNAJB5, CCN5, ZFAND6, PRKACB, JTB, MT-ND4L, EEF2, RPL28, SERINC2, ZFP36, EIF3H, MDH1, CNN1, GSTM4, TNFRSF12A, AHNAK, SRSF4, ITM2C, TF, CDC5L, MT-CO3, MICB, C11orf96, VEGFB, GNS, PPM1J, EFEMP1, ACTN4, SERBP1, ADAMTS1, GEM, MYLIP, MAP1B, RPS4Y1, SREBF2, RRAD, LRP1, CRIM1, VIM, XRCC6, SPRYD7, CDH6, PFDN5, MFAP4, MT1X, PTP4A3, CTNNA3, ZC3H13, PSMB8, RPS4X, NEXN, NDUFA12, WBP1, CBFA2T3, EAPP, VGLL3, AP2S1, MYH10, OS9, CHMP2A, SAMTOR, THYN1, APOE, CITED2, ACTG2, IFI35, UCHL1, MT-CO1, NDUFA5, DAPK3, ELL2, RPL15, ATP2C1, G0S2, GPM6B, FST, RPS13, SCP2, ID3, COL5A2, SAMD4A, HIGD1B, POSTN, AOPEP, ISCA1, PALLD, PCMT1, SLIT2, STAT1, PSMB3, H4C8, TSC22D1, IDH3G, FDFT1, LDAF1, IGF2, EPS8, TXNIP, GPX3, LPL, TMF1, ZYX, SOCS3, HIBADH, LPP, DNAJB4, NIBAN1, HMGB2, S100A4, MT2A, ID1, MYOCD, DDX3Y, CCN3, SNRPG, JUNB, MACF1, SEM1, MT-CO2, MACROH2A1, H1-4, WTIP, SHISA5, LBH, RUSC2, MT-ND5, ARHGAP32, CCDC186, SCN4B, ID4, ZNF503, RTL8C, RGCC, BCAS2, BAMBI, GUCY1B1, EGFL6, CALD1, CAT, ECRG4, SUB1, NCBP2, CPE, SFTPC, NET1, WDR45, PELO, IGFBP2, INPP4B, GMFG, PRELP, CCDC80, HIPK1, ADORA2B, LYPLA1, LSM6, CA2, ADIRF, EDN3, TECR, ZBTB16, MYH11, OGN, KTN1, SCD5, RAMP3, CCN2, EGR1, PIGF, WDR1, DNAJB1, ST7, SPOP, CHCHD2, RERGL, BABAM1, MFGE8, CLU, TFPI, BEX1, KIF5B, FRY, NR4A3, TGM2, TNNC1, KCNK3, COX7B, HBB, TPM4, RGS16, HIPK2, TP53INP2, IFI6, MYOF, TPD52L1, KCNMB1, DES, SLC29A1, MT-CYB, PDLIM3, HEYL, KCNJ8, PPP1R14A, GLO1, EDIL3, SYNM, H1-0, PSMC2, RPS4Y2, RPSA, BMPR2, PLGRKT, CCT3, CREB5, GUCY1A1, B2M, HOXB2, FMOD, NR4A1, YJEFN3, LATS2, CYCS, ROCK1, CDC37L1, FOXP1, FIS1, SERPINE1, LAMTOR2, GJA4, ARID5A, EEF1A1, EIF5, INHBA, PAPSS2, LIMS1, ZNF592, VMA22, IMPA2, FOXF2, H2AZ2, CSRP1, TNS1, IDH1, CHN1, PDIA3, FAM162B, ACTA2, UQCC2, PRDX6, MRPL54, MRPS21, DGKG, DDAH1, DECR1, EFHD2, CEBPZOS, SFTPB, TBX2, ATP5MC1, EIF1AY, FILIP1L, COX6C, CORO1C, VSNL1, SPTBN1, CLEC3B, ADH1B, SFTPA1, ANXA4, MYADM, SLC6A9, YBX3, CCDC9, PRSS23, CD320, RPL35, EIF3E, GADD45GIP1, ABLIM1, GLS, SRP14, PSMB9, NDUFB10, TMSB10, RPL6, CDKN1A, MRFAP1, QARS1, EPHX1, ADD3, RBPMS, PPP1R15A, LASP1, DAD1, TBC1D1, MT-ATP8, EPHX3, BCAM, FOXF1, COL8A1, LAMTOR5, CRYAB, TMEM205

Column: ppat.1012456.s012.xlsx-T_cells-Unnamed_0
Genes (774): GPSM3, PBXIP1, STYXL1, CRY1, RPL32, PDE4B, MT-ND2, RAPGEF1, DHRS7, LDLR, LFNG, D2HGDH, TBCC, PLIN2, KAT6A, ELK3, KAT2B, TOB1, MAN2A1, ADD3, TPM4, TTC39C, ANP32E, NFKBIA, CD44, RBPMS, RPL35, GPHN, RNASE4, BICDL1, NEDD4L, NSF, SLC14A1, LEF1, SLC2A4RG, RPS15, AUP1, ZFP36, IFNAR2, ULBP3, CD83, HSPA8, BCL7B, CST7, CEBPD, PLK3, CDC34, CAPG, BHLHE40, NHERF1, ATP6V0A1, LAIR1, MT-ND3, TUBA1A, GLIPR1L2, XBP1, PVRIG, GZF1, GOLIM4, RPL28, SERPINB9, MT-CO2, RPS3A, IFI27L2, CCR6, RPAP2, SMAD7, IL2RB, GRK2, NR4A2, ANKRD26, S100A6, DGKA, ABLIM1, RIPOR2, RPS5, NXPE3, RNASE6, DNAJA1, FOSL2, LNPEP, HSP90AA1, RPL38, NR1H2, GPR183, SYNE2, CD82, GADD45B, ANXA1, TBC1D25, ARHGAP10, SLC2A3, EGR1, STK17A, RPS3, GADD45A, RASGRP2, SRP14, CPQ, EZR, CHI3L2, NPM1, UTY, ARL5B, JAZF1, YWHAZ, PPDPF, DUSP5, STRADA, S100A10, MARCHF3, MTIF3, SP110, TLN1, IVNS1ABP, F2R, FUOM, ZNF706, IRF1, MYL12B, ITGB1, ATM, DDX5, PLP2, PLEK, INPP5D, SLC12A6, PRDM1, MAP4, CHMP7, PRF1, MAML3, IKZF1, SYTL2, ANXA6, ZBTB20, LCP2, HSPA9, ISCA1, HSP90B1, NRROS, MBNL1, SBDS, PECAM1, FLNA, EPAS1, DDX3X, MCUB, ALOX5AP, MLLT11, SATB1, RPS28, GAS7, P2RY8, VMA22, ITK, TMEM204, SLC30A7, CACYBP, ATP1A1, CDK17, JUND, PYCR2, RPS4Y1, PPM1J, RPL39, HNRNPA1, CLEC2B, ADIRF, KLF3, STK39, CAVIN1, MAP3K1, SYNJ2BP, CITED2, ICOS, REL, THYN1, BAG3, DUSP2, DNAJB1, SOCS1, SP140, CLEC2D, TAGLN2, GAPDH, CCR7, TNFSF13B, NR4A1, TSPO, BAZ1A, CD81, METRNL, ANXA5, H2AX, KCNQ5, TUBB2B, RACK1, CHRNE, TAGAP, MYO1F, SLC35E1, RPS7, CD79A, IMP4, ANXA2, FNBP1, ARHGAP32, CHN2, FCMR, H1-2, RGS10, HOPX, MYO1D, CD63, CDKN1A, LDLRAP1, ARID5B, PIK3R5, PIK3IP1, DNAJB6, TMEM131L, RAB11A, ORAI1, FAR2, ZRANB2, TAF10, NCOA2, DNM3, RGS2, SAMSN1, CRYBG2, ATF3, ZNF493, ELF1, RABAC1, SLAMF7, TIGAR, EVI2B, RPL7, LAMTOR4, CA6, PDZD8, EED, VPS4A, ARF4, TASP1, FOSB, RGS1, GPBP1, RAP1B, MT-ND4, TENT5C, ZC3H12A, SSBP4, KLRF1, LDHB, BACH2, GPR65, SOCS3, HNRNPA0, PSME1, TNF, KIF13B, PRKCH, HEG1, NR3C1, CD38, PLEC, UBE2J1, ADRB2, N4BP1, CLIC1, GPCPD1, RPS26, ANKRD12, RRP7A, EPS15, PTPN1, NAP1L1, PDLIM1, SIPA1L2, SYNGR2, AFF3, DIAPH1, TOMM7, ADORA2B, EMP3, GZMB, CD151, AHNAK, MXD1, RASGEF1A, RNPEPL1, CSRNP1, CNTNAP2, GALNT3, PPP1R12A, HERPUD1, MPP7, ARAP2, NXT1, CDV3, VOPP1, ITGA6, RAB5A, ADAM19, KLF6, TRAF3IP3, RPL23, PLAC8, GNB2, ME2, CX3CR1, GPBAR1, NPAT, PLEKHA2, ZFP36L2, NDEL1, COXFA4L3, RPS14, RPS29, SH3BP5, PER1, ODC1, RPS4Y2, SFRP5, TESC, SLC29A1, MAPK1IP1L, IMPDH2, MAP1LC3B, UPF2, NBEAL1, TNFSF14, RPL22, DISP1, GNG2, JMY, SFTPC, DEDD2, TSC22D3, STMN3, OPTN, RPS21, PICALM, TMIGD2, HSPB1, SRGN, AGER, CRLF3, UBE2S, RPS24, BCL2A1, FAM177A1, TNFSF12, SNRK, SERPINB6, GTF2I, OXR1, IER5, SARAF, APOBEC3D, NENF, NFKBIB, SMARCA5, PNISR, KLRD1, FRMD4B, CCL3, NFATC2, HSPD1, NEDD9, ARF6, DUSP1, GOLGA4, H1-3, TNFSF10, CASP12, MT-ND6, CCL5, ADGRE5, HNRNPDL, FBL, CUL5, NR1D2, RPL8, INSIG1, STK38, CEMIP2, SELENOK, ACTN1, PPID, RPL23A, ETF1, PPP1R15A, FMNL1, PIM3, VIM, IQGAP2, GRAP, CCNH, CYB5D2, FGFR1OP2, PREX1, CD9, JUNB, SERTAD1, PFKP, GZMM, RAMP2, PSTPIP1, BST2, STAT4, GIMAP7, ITGA1, PMAIP1, RASGRP1, SLC6A6, DNAJB9, LMO4, NUDT3, IQGAP1, ACOT7, ARHGAP26, RPL24, CD8A, ARHGAP15, BTG2, EEA1, ZC3H10, CCNL1, ETS1, TGFBR2, SEPTIN6, RFLNB, RCAN3, JAKMIP2, CKS2, SEPTIN11, APOBEC3H, DOK2, RGCC, RAB31, DDIT4, SLC25A24, NIBAN1, FOS, USP36, TBX21, EEF1B2, BABAM2, LMNA, GSN, MT-ATP8, IL10RA, PARP8, PAOX, PM20D2, EHD4, TCF7, NAMPT, CPD, GNA13, GABARAPL1, RPIA, LCP1, MT-CO3, G3BP2, RNASE1, RBPJ, SH2D2A, BRD2, DENND4A, SYTL1, ELOA, BNIP3L, DUSP4, GZMK, H2AC6, MYO1G, TMX4, UBB, ID2, ZFP36L1, CST3, VSIG8, IRF9, TMEM243, MIDN, ERN1, TC2N, SPAG9, MYLIP, OAZ1, ANTXR2, MT-CYB, ATF7IP2, SAMTOR, CPT1A, RPL27, MTSS1, GLIPR2, HSPH1, RNF19A, MGP, ST6GALNAC5, MAP3K8, RPL12, MYADM, TNFRSF1B, TBC1D5, NKG7, ITGB2, PTP4A1, TNFRSF25, EIF3K, RAP1GAP2, C1QBP, IL6ST, ARHGAP18, UBE2E2, EMB, CAST, EML4, PNMA1, SUCO, NFKB1, STX11, RPL7A, MBD2, ATP2B1, ELL2, CLIC5, RASGRF2, IL4R, DENND2D, RAB8B, BCL2L1, ITGAX, YPEL5, TMEM256, ARHGDIA, SFXN1, SAT1, MAML2, TBC1D24, CENPF, EIF3E, H1-4, CD320, ETS2, STX3, CRIP2, TBC1D10B, TMEM123, IPCEF1, CERS6, SPTAN1, CD96, HPGD, QTMAN, DYNLT1, CD3D, NT5C, PPP2R2B, ZCCHC7, FAM107B, TLE2, ENSA, JUN, GSTT1, CD59, NSD3, EFCC1, MOB4, RUNX3, GIMAP4, ATP1B3, ZFAND5, IL17RA, GIMAP8, BCL3, TSPAN5, RAB22A, RNF19B, NDUFAF8, PTPRE, RBM38, RHOF, TAMALIN, RPL18, MBP, EIF3H, PDE4A, RORA, SH3KBP1, ELOVL5, RPL35A, RPL10A, SYTL3, TPD52, ARF1, SH3BP1, MZT2B, SIK3, CMTM6, CRIP1, DAPK2, NSA2, CFLAR, SLC3A2, SLC1A5, RPL9, KIFC1, ETFB, PTPN22, SDCBP, CREM, SLC25A4, PLAAT4, LUC7L3, TGFB1, VAV3, HSBP1L1, JAML, TSPYL2, DSTN, RPL19, MAP4K2, KDM6B, ARHGDIB, RPS23, MT-CO1, DDIT3, TUBA4A, FASLG, XCL1, GZMA, ARRDC2, LRRFIP1, IFRD1, SLCO3A1, PDK1, STAT1, SQSTM1, SFTPA1, CD69, NUDC, GDI1, EEF1G, B3GNT7, S100A4, CD7, RPS12, RPL5, SSBP2, SURF4, TMEM63A, HERC4, TNFAIP3, TIPARP, DNAJC1, ATXN7, HNRNPH2, TBCB, AHI1, PIK3R1, PIK3CD, CKLF, MLLT3, TIPE2, TTC24, CHD3, TGFBR3, MT-ND4L, DNMT3A, TSC22D2, EIF3M, MAPK1, DNAJA4, CXCR4, EPB41, PNPLA8, STAMBPL1, PRKX, NFIL3, MRPL14, RGS9, SEMA4D, PDGFD, RTN4, EIF5, RPL3, RAB27A, BBLN, SLA2, RGS16, SLC38A1, CSF1, TYROBP, MMP25, ITGAE, S1PR1, BCL7C, PPP3CA, LBH, RNF139, RPS13, ACOT13, HSPA5, NCOR2, MTPN, SRI, NR4A3, EIF4B, RPL4, FHOD1, CTSW, IL16, LTB, SNTB1, LGALS3, PDE4D, MT2A, CBLB, EFHD2, ZEB2, ITM2C, DAD1, BTF3, RAP1A, RPSA, MT-ND5, JAKMIP1, EIF4G2, ID3, RNF149, CYSTM1, CAPN2, SRSF7, CMIP, PCED1B, PHF1, FGL2, WSB1, MCL1, RHOA, HCST, IFNG, NPM3, GIMAP6, PRMT9, PIK3AP1, TEC, RPS8, PLAAT3, MANBA, TNIP2, RPS6KA3, LIMD2, DIP2C, KLRB1, CCDC88C, ZNF331, ACTN4, SELL, CCL4L1, ZYX, PPP1CC, PRDX2, TSPAN2, TIMP3, MATK

Column: ppat.1012456.s012.xlsx-Vein-Unnamed_0
Genes (387): HLCS, SERTAD1, FOSL2, PKN2, SELENOM, PLIN2, CWC27, RAMP3, SRSF11, FGR, SAE1, TPM1, TBCC, MINDY4, RAI14, ABCB1, CAPZA1, RPSA, ADIRF, LRRFIP1, TNFRSF10B, STX10, RRAS, EXOSC4, SERINC2, EXOC6B, MAML2, RUNX1T1, MT-ATP6, ARL4D, IST1, CX3CL1, SEC14L1, RPP30, XBP1, IGF1R, FOSB, TSC22D1, IGFBP4, IGF2, LAMA4, MCTP1, PIM3, FNBP4, MT2A, SSBP1, ANKRD10, TRIM38, BST2, DNAJB14, EGR1, ZBED1, RAP1B, TNIP1, HSPB8, VPS13B, MT-CO1, TRIB1, SNX14, TIFA, WDR70, DYNC2I1, NOVA2, TGM2, ZBTB16, SLC2A3, RAB31, TCF4, TRIM27, FAM107A, EDN1, PM20D2, NCKAP5, CHST11, TTC28, PTPRG, ACOX1, LAMTOR5, PRPF8, TNFRSF10A, GNAQ, RBX1, CADM3, FKBP3, MGST2, PALLD, ICAM1, CLDN5, PHF1, FOXN2, ARF4, CADM1, BACH2, DAAM1, KRR1, BAG3, EXT1, ACKR1, SAMTOR, RFTN1, H2AX, LYZ, GSN, HYPK, MT-ND2, MICB, ATF3, ESF1, RABGAP1L, CHCHD2, MDFIC, CD36, PDE1C, EMG1, MT-ATP8, ETS2, NUP85, VCAM1, CXCL3, MDK, PREX2, PTPRM, SSH1, RBM17, ELMO1, SOD2, SLC6A4, GIMAP7, IGFBP2, CD52, PPP1CC, LRRC32, ELN, ATP5PF, FABP5, SELE, SAT1, TNNC1, CA4, RGMB, CSRNP1, ANO10, RRP7A, EFNB1, ENG, PRR14L, NFKBIA, ERC1, S100A6, VASP, KIAA0040, CCNL1, JUN, MTUS1, SOCS3, HES1, PCDHGB5, FAM162A, MT-CO2, IGFBP6, ARL5B, RASA1, SRSF5, ADAR, MRPL51, GLI3, ANXA4, PTPN18, MLF1, MT-ND4, TGFB2, CEMIP2, CEP85, LDB2, RBPMS, TMEM100, RPS20, STAT3, C2CD4B, LFNG, NDUFA10, DNMT1, MED13, SMDT1, REL, ANKRD37, PBX1, CASP10, PLCB1, FBXL7, CHN1, DDX3X, RELL1, UBB, ATP8B1, PDE10A, WFDC1, HMCN1, EML4, ARB2A, RIGI, C1orf115, LTC4S, UTY, CD38, IL4R, ZC3H12A, HDAC9, OS9, SNRK, CEP112, CD93, TSPAN31, MAP3K8, TSPAN12, JUND, HSPB1, C11orf96, CRIP1, SREBF2, CCSER1, DICER1, TXNIP, SPTBN1, RPL37A, MCC, APOE, MCL1, MAFF, UBE2L3, USE1, RPS4Y2, MT-CO3, PRKCE, MT-ND3, ZNF521, EGLN2, CIRSR, EPAS1, TBC1D5, DNAJB1, BTBD9, USO1, APOD, CYYR1, ATP5PD, SULT1C4, TM4SF1, F11R, FKBP5, ID2, USP9X, COP1, MAOA, ADORA2B, CST3, LONP2, MEIS2, SBF2, KIF1C, TNFRSF6B, VEGFC, GLS, PALMD, PRX, ABL1, CRTC1, MRFAP1, VIM, HMG20B, MAT2A, PDIA3, TNFAIP3, FOS, DDX3Y, MT1X, NXPE3, TMEM243, FAM181B, CDKN1A, RRP12, AMZ2, EIF3G, FAF1, MKNK2, SH3TC1, YBX3, SLC20A1, BCAS2, WWOX, DYNLL1, DST, AKT3, PFAS, SPTAN1, LRRC66, IFI35, ATP1B1, EXOC6, FBLN2, BOLA2B, APBB2, RPL23A, TIPARP, PPHLN1, PCF11, C6, RPS4Y1, SOX4, ZFP36, BTG2, GADD45B, SSH2, ID1, RPL35, KANSL1, DACH1, VWF, CD81, MAGI1, RGCC, STOM, SKAP2, SERPINB9, KBTBD2, PLCB4, GPX1, LUC7L3, ADAMTS1, ATP5IF1, PHC2, TRPS1, MT1E, PMAIP1, KLF9, OPHN1, LBH, PTK2, FLI1, HIPK1, SERPINH1, CEBPD, GPBP1L1, TULP3, DOCK4, DCN, PKN1, GBP7, LACTB, RASSF3, IFI6, TARS3, FRZB, RERE, SNRPG, PRKD3, ARHGEF2, NRGN, CD9, GPR146, PLD1, PDE9A, EVA1C, HHEX, MT-ND4L, RELB, COBLL1, GATAD2A, SLAMF1, MEF2C, TMC6, ANKRD44, TMTC2, ASH1L, SLCO1B3, SLPI, RPS5, CUX1, CHST12, FIS1, GTPBP10, TAGLN, IRF1, JUNB, LATS2, PPP3CA, TCN2
